Gene lists read by software from the paper's tables and supplementary files (Rummagene). Names were converted to human gene symbols, whatever the organism studied; row order is not kept.

Genes (83): ACAA2 ACOX1 ACOX3 ACSBG2 ACSL3 ACSL4 ACTB ALB ANGPTL4 APOA2 APOC3 ARID1B ASPH ATP5MG ATP6V0D1 CACNA2D1 CD14 COL1A1 COL4A1 COL6A1 CRK CXCL1 CXCL12 CXCL5 CXCL6 DCN DHCR7 DHRS4 ECH1 ECHS1 ECI2 FHL1 FTH1 GFAP GK GNA11 GNA12 GNA14 HADHA HARS2 HSP90AA1 HSPA5 IDH2 IGF2 INHBA INS ITPR2 LAMB1 LAMB2 MAP3K20 MAP4K4 MAPT MMP1 MMP3 MSMO1 MT1E NDUFAF2 NDUFS1 NDUFS3 NDUFV2 NSDHL PDIA4 PLIN2 PPP5C PRMT1 PSMA8 PSMD9 QARS1 RELN SDHA SDHB SLC25A4 SLC25A6 SOD2 STAT1 STAT3 STEAP2 TCIRG1 TTR VDAC1 VDAC2 VDAC3 WNT5A
Column: ijms-22-07908.nxml--Symbol
Caption: we focused on identifying and selecting several known signaling pathways highlighted in the literature (**Table 1**)  List of proteins belonging to KEGG pathways discussed in the text and visualized in Figure 5PLIN2ACSL3ACSL4GKAPOA2APOC3MMP1ACOX1ANGPTL4ACSBG2ACOX3DHCR7NSDHLMSMO1CXCL1HSP90AA1MMP3CXCL6CXCL5ACAA2ECI2ECHS1HADHADHRS4ECH1IDH2SOD2PRMT1INSSTAT3TCIRG1CXCL12ATP6V0D1ALBHSPA5ITPR2TTRPDIA4FHL1GFAPSTAT1FTH1STEAP2MT1EGNA11SLC25A4SLC25A6ASPHVDAC1VDAC2VDAC3GNA14WNT5ADCNINHBACRKGNA12IGF2MAPTMAP3K20PPP5CCACNA2D1CD14MAP4K4COL1A1COL4A1COL6A1LAMB1LAMB2RELNATP5MGNDUFS1NDUFS3NDUFV2ARID1BACTBSDHASDHBNDUFAF2HARS2QARS1PSMA8PSMD9

Paper: PMC8347416
